Paper: PMC12021056
Gene lists read by software from the paper's tables and supplementary files (Rummagene). Names were converted to human gene symbols, whatever the organism studied; row order is not kept.

Column: ADVS-12-2415814-s001.docx-3-Gene_names
Genes (8): ANKRD1, CCN1, CCN2, GAPDH, MISP, SLC7A11, TEAD4, YAP1
